Paper: PMC5797546
Source: Rummagene, which extracts columns of genes from supplementary tables. Genes are given as human symbols even where the study used another organism, and not in the table's order.

Column: Table_1.XLSX-Differential_expression-Unnamed_0
Caption: Click here for additional data file
Genes (348): ABCC1 ABHD12 ABRACL ACAA1 ACAD8 ACBD3 ACOX1 ACOX3 ACTR1B ADAM10 ADAR AHNAK2 AIDA AK4 ALKBH7 AP2S1 APOC3 APOL1 APOL2 ARFGEF3 ARG2 ARMCX3 ASAH1 ASPH ATP12A ATP1A1 ATP1B1 ATP1B3 ATP2C1 ATP5MF ATPAF1 B2M BAIAP2L1 BAZ1B BCHE BCS1L BDH2 BKGD BRI3BP BSG BST2 BTAF1 BZW1 C1orf116 C4B CAB39L CACYBP CAD CASP8 CBS CC2D1A CCDC86 CD276 CD99 CDC42 CDCP1 CERS2 CHLSN CHMP5 CKAP5 CKS1B CLPB CLUH CMBL CNIH4 CNN2 COLGALT1 COQ8A COQ8B COX20 CPNE3 CPPED1 CRAT CREG1 CSTF1 CSTF2 CTPS2 CTSB CTSD CYBC1 DAD1 DCK DCUN1D5 DDX60 DFFB DNAH8 DNAJC11 DOHH DPP7 DSG2 DTX3L DUSP3 DUT DYNC1LI1 DYNC1LI2 EEF1D EIF2AK2 EIF2B4 ELOVL5 EMC2 EMG1 ENPP5 EPPK1 ERO1A EXOG FADS2 FDX1 FLAD1 FLOT1 FLOT2 FMR1 FTH1 FUBP3 FUCA1 G6PD GALNS GAMT GBP1 GBP2 GBP4 GCLC GEMIN4 GLRX GLUL GMDS GMPPA GNG12 GNS GPD1L GPNMB GPT2 GRN GSN GSTZ1 H6PD HACL1 HADHB HCCS HELZ2 HEXA HEXB HEXIM1 HIBADH HID1 HIGD1A HIGD2A HK2 HLA-A HLA-B HLA-C HLTF HM13 HMGA1 HMGCS2 HMGN2 HNRNPH2 HSPB1 HSPBP1 HYPK IDH2 IER3IP1 IFIH1 IFIT1 IFIT2 IFIT3 IFIT5 INTS1 IRF2BP2 IRF6 ISG15 ISG20 JTB KATNAL2 LACTB2 LAMC1 LAMTOR3 LAP3 LARP1 LCP1 LDHA LGALS3BP LGMN LPCAT3 LPP LSR MACF1 MAN2B2 MAP1B MAPK1IP1L MBOAT7 MCAT MCM2 MCM3 MCM4 MCM5 MCM6 MCM7 MCMBP MECR MGST2 MICAL1 MLEC MLF2 MLYCD MRPL48 MRPL51 MT-CO3 MTARC1 MYCBP MYEF2 NAA10 NAMPT NAT1 NCAPD2 NCAPG NELFA NELFB NFIX NFKB1 NGLY1 NHERF1 NIBAN2 NMRAL1 NOC2L NPC2 NT5DC2 NUB1 NUP107 OAS1 OAS2 OAS3 OASL OAT OCRL OGFR OXA1L P4HA1 PARN PARP9 PCNA PCYT2 PDCD5 PFDN2 PFN2 PGM2 PGP PGRMC1 PKN1 PLPP1 PLSCR1 PLXNB2 PNPT1 POLRMT POP1 PPAT PPIH PPP1CC PPP1R10 PPP2R5E PREPL PRKCD PRPS1 PRUNE2 PSAT1 PSME1 PSMG4 PTGR1 PTPRF RAB3GAP2 RBM47 RBPJ RDH10 RDH11 REXO2 RFC1 RFC3 RFC5 RIGI RMDN3 RNF213 RRBP1 RRM1 SAMD9 SAMHD1 SCO2 SCYL2 SDR39U1 SELENBP1 SELENOM SERF2 SERPINA3 SFT2D3 SGPL1 SGSH SH3GL1 SHPK SLC12A2 SLC16A1 SLC25A16 SLC2A1 SLC44A2 SLC4A7 SMPDL3B SNX12 SOD2 SP100 SQOR STAT1 STAT2 STAT3 STMN1 STX3 SUPT5H TAOK3 TAP1 TBCD TBL1XR1 TCEA1 TDRKH TERF2IP TFRC TK1 TMEM165 TMEM214 TOM1L2 TOR1AIP1 TPM1 TPP2 TRAFD1 TRIM25 TUBB3 TXLNA TXNL1 UBE2L3 UBE2R2 UBQLN2 UGDH USP10 UTP15 VAT1 VIM VRK1 WARS1 WBP11 WBP2 ZC3HAV1 ZNF428 ZW10
